Source: Rummagene, which extracts columns of genes from supplementary tables. Genes are given as human symbols even where the study used another organism, and not in the table's order.

Genes (25): BCL2, CASP1, CD36, CRTAM, CTSF, DET1, FLNB, HUWE1, IL6R, LRSAM1, MAP2K7, MAPK1, MAPK13, NLRP3, ORAI1, PIK3R1, PJA1, PSMA4, PSMC5, PSMF1, RNF4, RPS6KA3, SOS1, TLR1, UBOX5
Column: microorganisms-07-00079.nxml--Immune_System
Caption: Relevant pathways were enriched in the top 200 genes (Table 2 and **Table 3**)  Table of overlap genes from our analysis in the first seven enriched pathways from Table 2ORAI1PIK3R1PSMA4PSMC5PSMF1SOS1

Genes (15): CD36, CRTAM, CTSF, DET1, HUWE1, LRSAM1, ORAI1, PIK3R1, PJA1, PSMA4, PSMC5, PSMF1, RNF4, SOS1, UBOX5
Column: microorganisms-07-00079.nxml--Adaptive_Immune_System

Genes (10): CD36, DET1, HUWE1, LRSAM1, PJA1, PSMA4, PSMC5, PSMF1, RNF4, UBOX5
Column: microorganisms-07-00079.nxml--Class_I_MHC_Mediated_Antigen_Processing_Presentation

Genes (9): DET1, HUWE1, LRSAM1, PJA1, PSMA4, PSMC5, PSMF1, RNF4, UBOX5
Column: microorganisms-07-00079.nxml--Antigen_Processing_Ubiquitination_Proteasome_Degradation

Genes (10): CNOT10, DDX20, EXOSC2, EXOSC4, PSMA4, PSMC5, PSMF1, RBM8A, RPLP1, SNRPD3
Column: microorganisms-07-00079.nxml--Metabolism_of_RNA

Genes (10): MAML2, MED31, RBL1, RORA, ZNF160, ZNF180, ZNF197, ZNF430, ZNF517, ZNF589
Column: microorganisms-07-00079.nxml--Generic_Transcription_Pathway

Genes (6): ORAI1, PIK3R1, PSMA4, PSMC5, PSMF1, SOS1
Column: microorganisms-07-00079.nxml--Signaling_by_the_B_Cell_Receptor_BCR

Paper: PMC6462975
